Source: Rummagene, which extracts columns of genes from supplementary tables. Genes are given as human symbols even where the study used another organism, and not in the table's order.

Genes (6): HAPLN1 NCAN GFAP HAPLN2 VCAN BCAN
Column: NIHMS2000771-supplement-1.pdf-10-Unnamed_0

Paper: PMC11251421
